Gene lists read by software from the paper's tables and supplementary files (Rummagene). Names were converted to human gene symbols, whatever the organism studied; row order is not kept.

Genes (9): HEATR6, IER3, DNASE2, IFI16, SOCS3, SLC7A11, FGD2, AIM2, TUBB
Column: v1.xml-Table_1-Methylation-CRP_discovery_sample

Paper: PMC7612578
